Paper: PMC10197818
Gene lists read by software from the paper's tables and supplementary files (Rummagene). Names were converted to human gene symbols, whatever the organism studied; row order is not kept.

Column: nihpp-rs2813616v1.nxml--Unnamed_0
Genes (13): CD4, CD28, ENTPD1, CD38, CTLA4, KIR2DL1, CD19, CD8A, DPP4, IL3RA, NCAM1, CCR7, CD14
